Paper: PMC9098878
Gene lists read by software from the paper's tables and supplementary files (Rummagene). Names were converted to human gene symbols, whatever the organism studied; row order is not kept.

Column: 41598_2022_11690_MOESM1_ESM.docx-0-Molecules
Caption: for 1 hour and then treated with MSC exosomes. LPS induced LOX-1 expression at 1**2**  Supplementary Figures
Genes (10): ACADVL, CACYBP, CHERP, DNPEP, FAM91A1, GNA11, MCU, PSMB2, PSME4, STAT6

Column: 41598_2022_11690_MOESM1_ESM.docx-1-Molecules
Caption: for 1 hour and then treated with MSC exosomes. LPS induced LOX-1 expression at 1**2**  Supplementary Figures
Genes (10): ACAT2, AHNAK2, ELOB, FXR2, NCBP1, NMT1, SNX3, SPART, STARD9, WBP11

Column: 41598_2022_11690_MOESM1_ESM.docx-2-Molecules
Caption: for 1 hour and then treated with MSC exosomes. LPS induced LOX-1 expression at 1**2**  Supplementary Figures
Genes (10): ACAD9, DCTN4, DNAJA2, FKBP4, GIT1, GIT2, RAB8A, TECR, USP15, VPS29

Column: 41598_2022_11690_MOESM1_ESM.docx-3-Molecules
Caption: for 1 hour and then treated with MSC exosomes. LPS induced LOX-1 expression at 1**2**  Supplementary Figures
Genes (10): ACAT2, CAND2, CDK1, DDX23, ELOB, MACF1, NFIC, SPART, UBE2D3, WBP11
